Paper: PMC10145606
Gene lists read by software from the paper's tables and supplementary files (Rummagene). Names were converted to human gene symbols, whatever the organism studied; row order is not kept.

Column: pharmacy-11-00069.nxml--CYP
Caption: and the treating nephrologist. This corresponds with a number needed to genotype of 3. **Table 4**  Overview of all interventions based on observed clinically relevant gene–drug interactionsCYP2C19CYP2C9VKORC1/CYP2C9VKORC1CYP2D6CYP3A4CYP3A5
Genes (6): CYP2C19, CYP2C9, CYP2D6, CYP3A4, CYP3A5, VKORC1
